Paper: PMC7772097
Source: Rummagene, which extracts columns of genes from supplementary tables. Genes are given as human symbols even where the study used another organism, and not in the table's order.

Column: fcaa218.nxml--Unnamed_0
Caption: with unique barcoded DNA oligonucleotides contained in the Inflammation I and Neurology panels (Supplementary **Table 2**)  Potential biomarkers for differentiation between non-inflamed patients, non-infectious inflammation and infectionBiomarkerEN-RAGECCL8CXCL10CCL23IL-10CXCL6CD6CASP8CCL3CXCL5CCL13CXCL11
Genes (10): OSM CCL2 LIF CCL4 IL6 CCL20 CXCL8 CXCL1 CCL7 MMP10

Column: fcaa218.nxml--Unnamed_2
Genes (12): IL10 S100A12 CXCL10 CD6 CCL13 CXCL11 CCL23 CCL3 CXCL6 CCL8 CASP8 CXCL5
